Paper: PMC7806701
Source: Rummagene, which extracts columns of genes from supplementary tables. Genes are given as human symbols even where the study used another organism, and not in the table's order.

Column: 41598_2020_79559_MOESM6_ESM.xlsx-MAGE-Includes_Supplementary_tables_S6A_S6B
Caption: structural domains in the Afrotheria belong to these four major structural classes (Supplementary Table **S5**)  Supplementary Information 6
Genes (25): MAGEA8, MAGEB3, MAGEA1, MAGED2, MAGEB1, MAGEE1, MAGEB4, MAGEB18, MAGEB16, MAGEB5, MAGEB10, MAGEC1, MAGEB6, MAGEB17, NDN, MAGEA2, MAGEE2, MAGEA10, MAGEA11, MAGEA4, MAGED4, MAGED1, MAGEB2, MAGEH1, MAGEF1
